Source: Rummagene, which extracts columns of genes from supplementary tables. Genes are given as human symbols even where the study used another organism, and not in the table's order.

Genes (5): RORC, BCL6, TBX21, GATA3, FOXP3
Column: v1.xml-Table_1-Master_transcriptionalfactor

Paper: PMC5268083
